Paper: PMC6681070
Gene lists read by software from the paper's tables and supplementary files (Rummagene). Names were converted to human gene symbols, whatever the organism studied; row order is not kept.

Column: pharmaceutics-11-00359.nxml--Batch_Code
Caption: in the Figure 2. The permeation parameters, observed with different adhesives, are outlined in **Table 3**  Ex vivo permeation parameters observed in various treatmentsF1F2F3F4F5F6F7F8F9F10F11F12F13F14
Genes (10): F7, F2, F11, ATP5PF, F5, F10, F12, F8, F3, F9
